Paper: PMC9062453
Source: Rummagene, which extracts columns of genes from supplementary tables. Genes are given as human symbols even where the study used another organism, and not in the table's order.

Column: fneur-13-854846.nxml--Unnamed_2
Caption: etiologies, four of which were identified as significantly different abundant for LAA stroke etiology (**Table 1**)  List of proteins identified as differentially abundant in CE (+) vs. LAA (–) clotsMYH9CORO1CARPC2GP1BAGP9PDIA6VCPUBA1F13A1RAB27BUBA52UBE2NUBE2V1FGA
Genes (14): GP9 F13A1 UBE2V1 VCP UBE2N CORO1C UBA1 MYH9 PDIA6 FGA RAB27B GP1BA ARPC2 UBA52
